Gene lists read by software from the paper's tables and supplementary files (Rummagene). Names were converted to human gene symbols, whatever the organism studied; row order is not kept.

Genes (8): IL18, NLRP3, AIM2, CASP1, GSDMD, CASP5, NLRC4, NLRP12
Column: microorganisms-13-00980.nxml-Table_1-Cell_Density_Cells_mm2_Standard_Error

Paper: PMC12114145
